Paper: PMC10006464
Source: Rummagene, which extracts columns of genes from supplementary tables. Genes are given as human symbols even where the study used another organism, and not in the table's order.

Column: main.nxml--Gene_symbol
Caption: DESeq2 identified 12 significantly upregulated and nine downregulated genes (**Table 1**)  The 21 differentially expressed genes (adjusted p-value, a positive/negative log2 fold change (log2FC) value indicates up-regulation/down-regulation) for the comparison of the ZEA treatment versus the control, ranked by the log2FCDGKBEBF2PTGIRCYP4F29PLINC02593BEST4ROBO3NFATC4ENTPD2JAK3ABTB1LPCAT1TOX3SMIM13CXADRGCLMTMEM167ARP2TBRG1C4orf46EIF1AX
Genes (19): SMIM13, EBF2, JAK3, LPCAT1, BEST4, CXADR, DGKB, TMEM167A, PTGIR, RP2, TOX3, C4orf46, NFATC4, EIF1AX, ENTPD2, ROBO3, ABTB1, GCLM, FYRD1
